Gene lists read by software from the paper's tables and supplementary files (Rummagene). Names were converted to human gene symbols, whatever the organism studied; row order is not kept.

Genes (1377): ZBTB4, PSMD4, WIF1, NT5DC3, SLC5A10, CDC25C, MED11, NISCH, PPP1R36, TTLL10, SEMA3F, AKAP5, TNK1, KLC2, SAMD9, CSNK1G1, CPAP, EIF4E3, INO80D, VEGFA, ABHD10, CLCF1, AMIGO3, ASB14, SMAGP, PTGES3, PPP1R13L, ALG8, EFTUD2, MKLN1, HR, CMTR2, THG1L, RAMP2, CNTROB, DUSP15, LZTS3, HES7, RNF123, CHD3, MEIOC, HOXA13, BMP1, RINT1, UBXN4, COPS7B, TNFRSF1B, PCYT2, MBNL1, UQCC5, TMUB2, C5orf24, SYCE3, LAMB2, CDKN1C, RAB1B, TBKBP1, HBEGF, CCDC77, SIRT7, CELF5, ZMYM1, KCTD18, ARRB2, STAT3, CMKLR2, SLC2A4, PHF20, MYO1E, GNAQ, CLSTN1, NAA38, PCED1A, CRIP3, THAP12, SKA3, RETREG3, YLPM1, PRKD1, ALOX15B, PPAT, CPXM1, GPR152, PIK3CD, DOHH, GRINA, KISS1R, CCDC24, PRDX1, ARHGAP45, PANK2, SCAND1, TLE2, VPS13C, TNRC6B, PLEKHH2, CLDN7, WDR27, POLR2A, TRIP4, UGP2, TRPV2, CXXC5, ERC2, GARIN2, XRCC6, EIF2S1, NRIP3, SERTAD2, RPAP1, ATXN7L3, AGO3, C1QTNF12, CCKAR, C9orf40, CDC27, ALOXE3, LRRC75A, DAAM1, MLX, GAMT, NPPC, DNAL1, GFAP, RARA, WDR55, COASY, TMPRSS7, KDM3B, TMEM134, FNDC3B, PAPLN, TCP11L1, VPS25, CTDSP2, TAOK1, GCGR, KLHL27, SEMA6C, POLR1G, GLS2, RPS15, BBS4, ACR, DDIT3, KCNAB3, BRME1, SACK1C, ARL6IP1, SIGLEC1, GPX4, IGF2, KCNH1, NMNAT3, PHF5A, DEPP1, ERBB2, WAC, CDS1, ELMO2, TAT, CCDC43, CD164L2, SPTBN5, SLC25A39, UBE2J2, RTN4, MCHR1, RFX5, SPAG4, MLLT10, ACOD1, ROMO1, SCRN1, SEC24A, KHNYN, EN1, SPP1, MPPED2, PHLPP2, COL8A2, UQCC6, FZD2, EFNB3, GNS, MEIS2, ELANE, FNDC7, AKR1A1, BANF1, RNF145, SLFNL1, SAMD12, PSAT1, NUP37, HOXD3, FOXS1, HSPA12B, TPGS1, TMEM239, DDX27, CAVIN1, LTBP2, YJU2B, HIVEP3, VWA1, B9D1, KIF5A, JAK1, DDX46, PRSS57, STAB1, PAK1, SOX30, CBX8, TTLL8, GIPR, CNGA4, PRIM1, ASCL3, KIAA1549L, SHF, ACVR1B, ENTHD1, MRPL10, FXR2, CARNMT1, MCAM, SLC22A5, SPRYD7, RHOD, MPDU1, STAT5A, RUNDC1, DBF4B, CDC34, SLC28A2, ALOX5, RAPGEFL1, GRIP1, HORMAD1, UBLCP1, PTPN1, PSD2, SKI, EFNA2, CD14, UIMC1, ERI3, ATP8B1, KCTD12, PYCR1, UGT1A1, TUBGCP6, PLB1, MLLT11, TBC1D10C, HOXA1, FGF11, TBXA2R, SMG1, REEP4, MMACHC, ARSA, SCIMP, MSANTD2, LNPK, GRIN3B, RTF1, DNAJB7, TRAPPC3, ASGR1, EEF1B2, FZD5, NCAPH2, IDH3B, EML6, SCG5, CC2D1A, PRKCD, RNF111, VSIG2, MST1, BSG, MFSD12, CD47, RNF11, ZSWIM4, NDUFS7, PARD6G, UBOX5, B3GALT6, MYPOP, QRICH1, WEE1, ENSA, FGF17, AREL1, NTNG1, HENMT1, VAMP4, PSPC1, RBMS2, GSTP1, EVX1, ITIH4, RBM6, CELA1, MAPK15, DRG2, G6PC3, EDEM1, CSDC2, WDR19, ASGR2, COL4A4, HOXD9, PC, STARD13, GLT8D2, HCN2, ZBTB20, SMOC1, CCDC42, PTBP1, ZNF691, COA3, UNC93B1, PROCR, E2F6, PARD6B, LSM12, SHMT1, NLGN2, IFT88, SPEM1, NUMB, TARS2, GJC1, DRC3, CORO1B, CBLN3, ESAM, KPNB1, SAP18, TBC1D30, CD72, PCDHB7, FLNB, MIB2, NFIC, HOXD1, ADTRP, ADAM33, SAT2, NDFIP2, INTS4, DNAH2, RNF17, ETFRF1, FAM111B, STK11, C19orf67, CTSK, IFI35, CPNE1, HOXA4, BHLHE40, TLE5, MAST2, DND1, IRS1, FHIP1B, GLYATL2, RBPMS2, PFDN1, PRAME, ODAD3, SLC47A2, SCNM1, GPR3, CARNS1, FSIP1, ADAM19, TKT, PODNL1, HMGA2, SRA1, SRP72, EGR1, GFRA3, AASDH, ENPP7, CEMIP2, SLC2A1, KLHL20, TNFRSF8, ITIH3, SGSM3, OR52B2, SCMH1, ARHGAP9, SUPT20H, CAMKV, PRUNE1, PRKCE, CITED4, RABEP1, CCR5, MAFG, ASXL3, SLC25A26, ARIH1, CTNNBIP1, FZR1, CIDEB, NEURL2, PUF60, MAGEL2, KDM5A, MMP9, PTPRCAP, CCDC17, NASP, SLC67A1, EYA3, RIPK3, RIOX1, SPATS2L, EHD4, BECN1, UGDH, FAU, OPA3, HSD17B6, CTNNA1, UBA7, CHADL, VPS16, RABGGTA, H6PD, SLC12A5, ULK2, WDR6, HCRT, FGR, INHBE, WDPCP, LRP5, PCDHB1, ADORA2B, ACP5, LRFN4, MYO15A, ATP12A, TMEM88, TNFRSF18, ALOX15, RPL36, DNAI7, DENND6A, THRA, DENND6B, ATP23, CCDC71, KIF1C, DLX1, BCL2L1, PARP10, BRCA1, MON1A, PCIF1, SYPL1, ANKRD13D, MAK, USP19, C6orf120, TNFSF13, RBM39, C19orf25, PITPNM1, WIPF2, TBX10, ZC3H7B, TPGS2, FGF22, EEIG2, PER1, CCNL2, ARL8B, MADCAM1, EDEM2, ARHGEF39, PPP6R3, IMMP2L, NOP9, EEF1AKMT1, SLC39A14, CNP, GMPPB, LIAS, RPL19, RXFP2, MED24, AIP, QPCTL, MACROH2A1, DALRD3, CDHR3, PHLDA2, HIPK3, SNX31, SLTM, SMIM24, FHIP2B, ZEB1, PLEK2, MYL4, ZBTB1, RPS6KL1, RNASEK, SACK1F, NDUFAF1, PSMB6, ZC2HC1C, KCNB1, OR4F15, CATSPER1, SLC9C2, BIN2, ITIH1, PPBP, TAGLN3, RHOA, XKR8, SLC16A13, ARF4, FOSB, NR1D1, AFG2B, PDE6D, NEK9, EML2, NUP88, IGIP, KLB, KCTD11, TCF4, CSE1L, MYH10, MARVELD3, FHOD3, PMM1, ZBTB37, THRSP, ZNF558, CIMAP1D, ALDH3A1, ESR2, RAVER2, AP1G1, GREM1, GLI1, PARPBP, VAT1, SSH2, P4HA2, SP2, HOXD13, BAZ2A, PIF1, VAMP2, CBX2, RGL3, NSD1, DARS1, OIP5, GZMM, MIEN1, XPO7, SETDB1, NDUFS1, ZSWIM7, SERPINC1, CDK17, UQCC1, PIK3R6, RNF112, CHKA, ADAM10, ERCC2, TGM1, NPM2, ACOT8, IP6K2, METRNL, CDKAL1, BCL6B, MAPK8IP2, CACNB1, GRN, APBB1, HYDIN, RIPOR3, CEP78, C1orf56, OSBPL9, SIT1, DNPH1, ACADVL, FCF1, ATP5F1D, BAMBI, GNL3, IP6K1, TMEM156, TEKTIP1, BRAF, MST1R, CERS2, STRIP1, PHF10, ITGA2B, C1QTNF5, MGA, HSPB9, SBF1, AVIL, PDS5B, TM4SF5, MMP24, KRT18, PABPC1, MED30, PIP5K1C, PUS7, UBTF, CHRNE, LCT, CCRL2, SCRIB, NDUFAF3, R3HDM1, RBM25, ACMSD, VPS54, ODAD4, GAL3ST3, RNF26, MRI1, ERCC1, TP53, S1PR4, NEK4, ADGRL1, SCO2, DARS2, VPS13D, SLC25A3, APAF1, CKM, SREBF1, TPX2, FRY, SPSB1, MIEF2, PELI1, DAZAP1, PNMT, SCUBE2, TESK2, IFI6, HSP90B1, PALS1, UNC5A, ALG5, TMCO6, DTX4, GP1BA, GHDC, CAVIN3, HELB, ANKRD45, ARIH2, EMSY, VMO1, ZNF438, HOXA11, PGF, INHBB, ABCA7, ALOX12B, PI4KB, HDAC5, TMEM229B, CNTNAP1, TTLL9, INKA1, MARK4, MSRB3, SLC35A4, KLHDC8B, CCR6, C11orf24, ADCY4, ADPGK, TAMALIN, EPN2, PRPSAP2, KAT2A, PFAS, STARD3, LSP1, FGFR4, VASP, MAVS, ZNF821, INHBC, SPTBN2, USP35, MFRP, SLC25A17, ADM2, KCTD21, SLC22A4, PRPF38B, ATPAF2, ANKRD13B, MCM6, LYSMD1, ARTN, NKIRAS2, DCAF15, SLC22A7, POLRMT, COX4I2, HOXA6, DESI1, CCN4, ACYP1, TOM1L2, MINK1, TMEM102, ANXA9, MLH3, G6PC1, RAD9A, CCS, DMAP1, ADCK2, SYT12, PSMC3IP, HROB, ROBO4, PLEKHA8, TYRO3, LLPH, CTDNEP1, ZFP3, PSME3, ANKS1B, DHRS3, ZNF385C, P4HB, SNRPD2, ARHGDIA, TBC1D21, ARID3A, TRABD, TRIM13, CYB5D1, MYCBP2, QSER1, SMCR8, PDLIM4, MYADML2, GPS2, TBXAS1, TBX21, ACE, PHF23, ABCG4, TNFSF12, CCNYL1, SLC4A8, ASF1B, SP3, CDC42SE1, DRC12, IL17RD, NUSAP1, VPS72, ZNF687, AMT, GUCY2D, P4HTM, TCAP, EXT1, HK3, EIF4B, ATP6V0A1, NUDT18, C2CD4C, SPMAP2, IRAK3, EBPL, HAT1, CALB2, CPT1B, ARL11, CLEC10A, ELOF1, B4GALT2, RTN2, SMPDL3B, EIF2B2, ELK3, MLC1, OR56B4, NRGN, DEPDC7, NDUFV1, TMEM201, PHYHIP, WDR18, STK32A, SLC1A2, MAPK12, MICU2, AURKB, USP40, CELF4, TBCD, XPNPEP3, WASF2, ZNF346, ELP5, AGO1, BCAS4, NSMCE3, PTPN4, SF3B2, USP4, SLC7A10, SHC2, LGALSL, ACTR2, SDR39U1, TIPE2, OCSTAMP, KCNQ4, NEUROD2, RBM14, PCDHB16, ZNF318, PLEC, ARL16, EIF5A, NMRK1, MINDY2, AP5S1, ZFAND4, MED1, RBM4B, CDK2AP2, PLXDC1, ATP6V1D, HEATR4, PIGO, ELAVL3, SYNE2, ATXN7L1, FAM171A2, EBF4, DYNLT2, ADAMTSL4, IHO1, ADAM11, GABPB2, SFPQ, HOXD4, NRG2, TMEM278, PHLDB2, ATXN1L, ZMYND15, CDK12, LMF2, WIPF3, TTC39A, MRPL57, GIT1, CEP43, MAPK11, KCNH6, ATP6V0B, DNAJC7, TDG, LRIG1, B4GALNT3, SEMA3G, PPP1R1B, TEKT2, PREP, FIGNL2, INCA1, LMO2, PDE12, LTB4R, CUL9, ALDH3A2, CHRNA9, KCNRG, RFT1, MYLK2, CRYL1, CACTIN, KCTD14, AZU1, PCDHA13, TP53I13, DENND2A, SSH3, GPHN, PAG1, TMEM9B, TNNT3, STAB2, SLC16A11, HOXA10, GPR4, CARS1, PANX2, TEF, NPB, SLC8A3, ZNF217, POLR3H, CDC6, ACVRL1, COG6, SLMAP, GATM, FAM174C, OSBPL7, GCNT2, GLT8D1, NT5DC2, ATP1B2, ZSWIM1, DLG4, PTAFR, GRK2, CTSS, BSN, CDHR4, PARP4, PRRG4, BNIPL, PMCH, SELENOO, DNAJC8, SOX15, TOB2, RNF126, TOP3A, RLN3, SFTPC, TRPS1, EXOSC8, CXCL16, SLC25A33, SBNO2, LTF, XPO4, FECH, MISP, RUNDC3A, ALOX12, KANSL1, HOXA5, IK, CAPRIN1, RBM5, PRMT6, CHRNB1, RFX1, OXT, YBX2, GALNT6, ST3GAL6, ASB16, NCOR1, ALDH3B1, ZDHHC20, TMEM107, CD68, TXNDC15, PTPRA, HSD17B1, RUNX2, ZNF335, IPO13, DNAJB1, TCIRG1, DNAH9, EPOR, ACAP1, AOC2, RNGTT, UNC13B, RBM12, ARL5C, N4BP2, PIBF1, CTSA, REEP2, SLC25A11, EPHX4, EPB41L5, MRPS26, NCEH1, TRPM3, RND2, DPH2, IMPDH2, GRXCR1, TMOD4, FBXO3, NHERF4, CNTD1, MED16, MECOM, TLE1, CBL, SLC35H1, WNK4, UBE2C, CSF1, PPP1R27, PROX2, MFAP4, PCDHB6, ALYREF, PSEN1, RHBDD1, TMEM240, INS, CD44, BBS9, CYB561, CIMIP7, PLEKHO2, CLINT1, WDFY3, PLEKHH3, KRT8, PTGES3L-AARSD1, GOLPH3L, POLR3D, GID4, CCDC107, ZFYVE1, CCDC87, PALM3, HGS, ECSIT, NRBP2, PKD1L3, STAU1, MIDN, PRKCZ, TANC2, PIWIL2, CENPL, MMP23B, ADISSP, IL27RA, CBX4, SFMBT1, RASSF4, PACS1, NDUFB2, SLC13A3, NDUFS8, PCCA, DLST, SWAP70, APC2, DVL1, GNA15, OSTF1, ENO3, PCDHB4, TMED10, GNA11, TMEM163, EP300, MXRA8, PBRM1, PROK2, ZNF653, HIGD1B, TUBG2, MTHFD1, EIF2AK4, C3orf62, PPP6R2, PLTP, HARS1, OR52W1, SYNJ2BP, ATOSB, PPM1N, DNTTIP1, NYNRIN, MINDY1, CDC25B, ETF1, CHP1, EIF1AD, ZSWIM3, CREB1, HOXA2, PIGH, NTN1, HIPK2, AOX1, CABP2, RBFA, RCBTB1, APPL1, LLGL1, GABARAP, MBD6, LRRTM2, ABCG2, RBM26, ARNT, ARHGAP11A, R3HDM4, CIMIP2B, SRPK2, PRKACA, NAP1L4, FLII, CDADC1, USP2, MLNR, DAG1, C11orf91, CPOX, SGO2, KPNA3, OR13A1, PLEKHA5, TCTA, CNN1, HOXD11, GREB1, SPEF1, IL17D, RPS6KB2, DHRS1, GFRA4, PRKCSH, GRAP2, GPR31, PELP1, GPR157, CAMLG, KLHL5, ECM1, JMJD7, NUDT8, LRP3, ATOH7, PGAP3, ANKRD46, GAB4, STAC2, ALDH3B2, HESX1, KLHDC7B, CNN2, RCE1, KLC3, SBF2, RBPJ, TTC19, L3MBTL2, LATS2, SPATA25, ATP5F1B, SLC25A20, FAM111A, ZNF609, LEMD3, DIS3L2, C17orf107, ZNFX1, DVL2, PLXNB2, MCRIP1, IST1, EXD1, SCN8A, CCKBR, ADPRS, SLC4A9, FOS, CCNB2, ANKRD65, SLC25A12, CHST4, YIF1A, FNDC3A, CYSTM1, CABP4, SMPD1, NFATC4, SPAG7, KDM6B, MIER2, KCNH4, HDAC10, MARCO, DCAF4, TFAP2A, FANCG, CASC3, DLX2, LSM11, APEH, CAMTA2, THADA, DUOX1, NFS1, PLEKHH1, ARID1B, NDRG1, ACOT4, AHDC1, TESK1, MOV10L1, GPATCH8, SACK1G, NPEPPS, EIF4A1, METTL15, NDN, R3HDM2, DPYSL3, KRAS, GNA14, SPECC1, KDM2A, EPS15, NINJ2, MDH1, KMT2E, MAP2K4, ROBO3, FAM53C, HOXA7, PKD2, SDF4, AVP, ALKBH5, RUSC2, ANKRD33, METAP1D, CENPV, FSTL3, AHCYL1, WDR88, WRAP53, PRKAR2A, SPA17, APBB3, TRAIP, LTB4R2, CCR2, KMT5B, GLTPD2, HOXD10, HOXA3, NANOS3, MRPL20, NCLN, RNF19A, PIGL, GABRD, FBXL3, CTC1, NLRX1, C11orf86, HELZ, TMEM259, METTL21A, STAT5B, PLD2, ACO2, TNFRSF4, HOXD12, PURA, EBF1, CCR10, AKAP10, TGFBR3, DCBLD2, ZNF750, SHANK3, ZBTB25, SUMO1, DHX58, STOML2, EZH1, DAZAP2, COX16, SIAE, KIF18A, MPHOSPH8, SLC47A1, NAGLU, C11orf42, SPRED2, ITPKA, HSPA9, PLPP2, PIP5K1A, PALM, SHBG, FBXL20, TCF12, FAM114A1, SRBD1, ABHD15, ERMARD, ECT2, FILIP1L, ADNP2, SACK1H, ITGB1, SIL1, RHOH, POLR2E, CD59, DMTN, METTL13, CSTF3, TH, FKBP14, MAPK7, PAK1IP1, OAZ2, CTPS1, DLK2, TRAPPC1, RANGAP1, CORO6, DCTN2, ARFGEF2, SLC4A1, AFTPH, AURKAIP1, TNNC1, DGKD, PIK3R5, MAPKBP1, TMEM151A, CCDC178, LGI3, PRTN3, FNDC10, ZNF18, RCOR3
Column: 41598_2018_35698_MOESM3_ESM.xlsx-GIR_MostSig_top5-Unnamed_13
Caption: 1,609 unique genes in the regions of nearly fixed Bos indicus origin. Supplementary Table **S2**  Supplementary Table S2

Genes (593): H1-4, MYBPC3, API5, LCMT1, OCIAD2, B4GALT1, VARS2, CDK2AP1, RGCC, ABCC4, WDR7, LCAT, WBP1, DQX1, CCHCR1, OR2B6, ATOH1, SLC15A1, LYSMD2, NFX1, CCER1, DHX16, HNRNPK, APTX, DCSTAMP, TRIM39-RPP21, MAP3K5, NOTCH4, IL17A, ARHGAP26, NKAPL, DCDC2, NBEAL1, TNF, ADCY5, MSH5, ZNF648, CARMIL1, NEFL, SPIRE1, NR4A2, RPL36A-HNRNPH2, NRSN1, TRAM2, ICA1L, SYNJ1, GPANK1, AKNA, ELP1, CDSN, NSMAF, LTB, TOX, OR2H2, ENTPD7, TBCK, H2AC14, TAAR5, EHMT2, CLIC1, OXSR1, MTHFD2, ACAA1, RNF115, MCCD1, EXOSC9, MYO1B, H2BC14, H2BC15, SLC30A6, ATAT1, BHLHE41, USP45, TLX2, CYP26B1, DOK1, UGGT2, PBX2, RIOK2, CCNC, DNAJC3, H2AC7, INVS, GNL1, CHCHD7, LY6G5C, FBXO9, RPL34, OR14J1, SYDE2, CUTC, TBC1D14, SDC2, SLC39A13, CELF1, GALNT13, HNRNPA3, CDC14A, CTBS, POLR3C, GLDN, CHRAC1, PEX11B, TGFA, CSTPP1, IL17F, HFE, SYNPO2, DDX28, ZFP57, MAP7, ZNF184, ABHD16A, PPP1R11, PTK2, EXOC6B, MOB1A, H2AC13, TMEM68, AQP8, SLC18B1, TTC28, EFHC1, MIMS1, PCGF1, NFE2L2, GPD2, ACP2, RBM8A, MDC1, GOLGA4, UBD, UQCRB, SLC17A3, ANKRD34B, OR51E1, ADCY6, PRLHR, SLC17A2, PTPN2, ERAP1, CNTN3, ATP5MJ, YIPF4, ZNF786, CAST, COL27A1, ERLIN1, KCNA3, AIMP1, H2BC5, CYP20A1, ARHGAP1, LRP12, WDR12, MYO5A, TXNL1, SORT1, BAG6, WNT2B, EVA1C, MYBPHL, SDR16C5, VNN1, MRPS18B, SLC44A4, MTFR2, UTP4, SCGN, NR4A3, MOS, PSRC1, YTHDF3, FLOT1, MAP1LC3A, GABBR1, JPH1, SLC7A6, FRA10AC1, CELSR2, ERP44, AGO2, DYSF, ATF6B, DZIP1, DYNLRB1, LTA, ACTL7A, KALRN, TUBB6, SLC35D3, CPNE3, SLC7A6OS, PSMA5, TRIM27, PDIA4, TTC17, WDR54, LIX1, H2AC6, ZKSCAN4, TRIM38, KCNA2, OCIAD1, TGS1, SPI1, MRFAP1, NEU1, PPM1J, PIAS3, DBT, TNXB, ELOVL5, ZNF398, SEC16B, NOL6, CYP19A1, AIF1, PEX7, WWC1, NIPSNAP3A, WWP1, RTCA, H4C12, EYA4, DAPL1, HAS3, COMMD6, AQP3, H1-1, RRH, HAS2, PPT2, M1AP, TTC27, AMBP, CYB5R4, HMMR, PLCD1, ST7L, DDX23, TRIM31, CYP2C18, ZNF282, PLAG1, DPY30, TMOD2, MAP3K7, PROX1, PACSIN3, LNPEP, C6orf15, GTF2H4, MOV10, ZNF618, SPR, EDC4, SLC25A21, KCNJ3, ANKRD34A, TRIM21, PRDM13, APOM, C6orf47, CLRN2, RNMT, GIMD1, F2, EMC2, GAR1, RND1, DIAPH3, ABITRAM, KIF12, FOXA1, RPS20, NUDCD2, NR5A1, VWA8, OR13C3, KCNH8, LEO1, MAPK6, MIS18A, BPNT2, PDE5A, TOP1, OR12D3, MAFB, FKBP11, CHTF8, RPF1, ZNF311, EVC, CARF, TANGO6, CHMP5, PRSS16, ZNF777, NR1H3, EPCIP, VNN2, IL20RA, TCF19, LSM2, GDF6, HSPA1L, TDRD3, ZFYVE16, SMPD3, LYN, ZBTB12, ACTL7B, BIRC6, CYB561D1, NXPH2, MYO5C, BAG1, CCNG1, SNX7, ALG10, H3C12, ABI2, VANGL1, MEMO1, NELFE, DNAJA1, DDAH2, SEH1L, HELLS, OR5V1, TSBP1, GCM1, ZKSCAN2, TRIM68, RTKN, GNB5, ARFGAP2, CPN1, NFKBIL1, WNT1, TRIM10, ADD2, EGFL8, POM121L2, NTRK2, EPB41L2, CCNT1, TAAR1, ABCC2, LY6G6D, KIF27, DMXL2, ZNF212, SSPN, H1-2, HACD2, OR2H1, CEP192, TUBB, PAXBP1, MPHOSPH9, NLRC4, H2AC16, CACNB3, ANXA5, IER3, PRDM5, SKIC2, PRR3, CEP76, TLR4, TAAR2, UBQLN1, FABP2, LIX1L, PPP1R10, PITPNM2, PSMC3, ATXN7L2, RASGRF2, VWA7, GSTA4, CCNA2, BBS7, MRAP, SMU1, H2BC11, SSBP2, MOGS, SCNN1G, MC5R, EVC2, NDNF, RD3L, CEP128, CWH43, ACOT12, CLDN10, RHOC, DRC2, MAT2B, MAPKAP1, PRMT7, LMX1B, EPM2AIP1, LRIT3, LY6G6C, MFNG, MPIG6B, FKBPL, SSX2IP, OR51D1, PRRC2A, H1-3, MTERF3, DUS2, QNG1, MAP10, PKHD1, PTDSS1, ERAP2, PAPPA2, UGGT1, GKAP1, EMX1, ADGRL3, C2orf81, DCLK3, AGER, ZNF783, PIGU, MRS2, PDE7B, USP31, RNF5, ZSCAN16, DPEP3, H3C8, VARS1, PDE6C, NAA16, NCR3, SYT10, MSANTD3, ZSCAN26, CARD10, SNTB1, AUP1, TBC1D12, OR10C1, AMIGO1, ZFYVE27, DPEP2, SORCS1, ZNF391, PSORS1C2, WHR1, NR6A1, SCG3, DNASE2B, RAB11FIP2, PGBD1, UBE2R2, BLOC1S4, POLR1H, TMEM14A, DOCK1, GNAI3, ZNF665, SLC12A4, MTRFR, DOCK9, CTNNAL1, MCM3, XKR4, ZSCAN12, CILK1, GMNC, H2BC12L, C1orf52, SPAST, TRIM40, CHL1, BCL10, H4C16, RARS1, TRIM15, SLC16A1, TRAPPC9, SFRP5, ZNF408, AFG3L2, SAMD13, NEFM, C2, DDX39B, PDIA5, GGH, URB1, CHUK, PENK, DKK2, ELOVL6, COX15, TTPA, ABT1, PLA2G15, USP53, DDR1, RMDN1, TRIM26, CKMT2, PBX3, MYOZ2, HTRA2, GPR61, STARD4, ZNF165, LDLRAD4, DLEC1, CRIM1, SPINK4, STX17, MADD, CAPZA1, UBAP2, CTNNB1, MRPL53, SLC4A5, NUDT17, PPP1R18, ZSCAN9, OR13C8, KIAA0232, ITGA10, DNMBP, PRRT1, AHCY, BOLA3, EXT2, LOXL3, FAM151B, MOG, CCDC142, ZSCAN31, BMPR2, RAPSN, ANKRD35, CRTAC1, IL1RAP, SFTA2, DXO, DDB2, ABCF1, DCTN1, FLT3, PAQR8, LBX2, ESRP2, OSTC, FBLL1, SEC22A, PSKH1, TEX10, NFATC3, NRM, DNAI3, VWC2L, PLEKHB1, TRANK1, CA8, PRELID3A, CTTNBP2NL, ADGRD2, TDRD9, CKAP5, TTC6, GOLGA7B, LRP4, OR52M1, ITGA9, SYPL2, GPLD1, TNC, AGPAT1, MLH1, SBNO1, MRAP2, PPP1R13B, HS6ST1, PSMG2, ZNF638
Column: 41598_2018_35698_MOESM3_ESM.xlsx-BTA_MostSig_top5-Unnamed_13
Caption: 1,609 unique genes in the regions of nearly fixed Bos indicus origin. Supplementary Table **S2**  Supplementary Table S2

Paper: PMC6288114
